Paper: PMC7461898
Source: Rummagene, which extracts columns of genes from supplementary tables. Genes are given as human symbols even where the study used another organism, and not in the table's order.

Column: Data_Sheet_1.doc-0-Metabolic_enzymes
Caption: (31). Numerical Bayesian linear regression was carried out with Stan using Hamiltonian Monte Carlo (**Supplemental Materials**)  Click here for additional data file
Genes (15): ALDOA, ENO1, GAPDH, GPI, LDHA, LDHB, MDH1, MDH2, NCF2, PGAM1, PGK1, RAC2, TALDO1, TKT, TPI1

Column: Data_Sheet_1.doc-0-Structural_Proteins
Caption: (31). Numerical Bayesian linear regression was carried out with Stan using Hamiltonian Monte Carlo (**Supplemental Materials**)  Click here for additional data file
Genes (20): ACTA2, ACTB, ACTN1, ACTN4, ACTR3, ARPC1B, CAPZA1, CORO1A, FLNA, GSN, LCP1, LSP1, MSN, MUTYH, MYL6B, PFN1, TMSB4X, TPM2, VCL, VIM

Column: Data_Sheet_1.doc-0-Nucleosome-Associated_Proteins
Caption: (31). Numerical Bayesian linear regression was carried out with Stan using Hamiltonian Monte Carlo (**Supplemental Materials**)  Click here for additional data file
Genes (15): ANP32A, ANXA5, ARHGDIB, CLC, H2BC21, H3-4, H4C1, HMGB2, HMGN2, HP1BP3, LYZ, MNDA, NAA38, RNASE3, S100A4

Column: Data_Sheet_1.doc-0-An-microbial_Related_Proteins
Caption: (31). Numerical Bayesian linear regression was carried out with Stan using Hamiltonian Monte Carlo (**Supplemental Materials**)  Click here for additional data file
Genes (22): AZU1, C1QB, C1QC, CAMP, CTSG, ELANE, EPX, GRN, LCN2, LTF, LYZ, MPO, PADI3, PGLYRP4, PRTN3, PSMA1, S100A12, S100A4, S100A8, S100A9, TREM1, UBA52

Column: Data_Sheet_1.doc-0-Chaperone_Support_Proteins
Caption: (31). Numerical Bayesian linear regression was carried out with Stan using Hamiltonian Monte Carlo (**Supplemental Materials**)  Click here for additional data file
Genes (14): ANXA1, ANXA3, ANXA4, ANXA6, HSPA1A, HSPA1L, HSPA2, HSPA5, HSPA8, HSPE1, MMP9, PPIA, PRDX1, SET

Column: Data_Sheet_1.doc-0-Peroxisomal_enzymes
Caption: (31). Numerical Bayesian linear regression was carried out with Stan using Hamiltonian Monte Carlo (**Supplemental Materials**)  Click here for additional data file
Genes (9): CAT, FTH1, GSTP1, PADI3, PADI4, PRDX2, RETN, SH3BGRL3, SOD1

Column: Data_Sheet_1.doc-0-Other_enzymes_Not_Classified
Caption: (31). Numerical Bayesian linear regression was carried out with Stan using Hamiltonian Monte Carlo (**Supplemental Materials**)  Click here for additional data file
Genes (26): A1BG, AZGP1, BASP1, C3, CAP1, CCL7, CCL8, CEACAM1, CGA, CLEC4E, CTSC, CXCL16, FTL, GMFG, HCK, HPX, IQGAP1, ITGAM, LGALS9, PLBD1, PPIB, SERPINA3, SIGLEC14, YWHAB, YWHAE, YWHAG
